Paper: PMC4770267
Gene lists read by software from the paper's tables and supplementary files (Rummagene). Names were converted to human gene symbols, whatever the organism studied; row order is not kept.

Column: main.nxml--α-Cell_signature_genes
Caption: ATAC-seq: rs7732130 and rs7903146, which are located within introns of TCF7L2 and ZBED3-AS1, respectively (**Table 3**)  Diabetes risk-associated SNPs near α- or β-cell-specific ATAC-seq peaksTCF7L2ZBED3-AS1HNF1AKCNJ11MC4RSLC30A8ADCY5CDKN2A-CDKN2BKCNQ1BACH2none
Genes (32): APOH ARX CARTPT CRH CRYBA2 DPP4 F10 FAP GC GCG GJA3 IGFBP2 IRX2 LOXL4 LPAR1 MBOAT4 MUC13 MYO10 NPNT POPDC1 POPDC3 PTPRT SACK1B SERPINA1 SERTM1 SPOCK3 STK32B SYTL5 TM4SF4 TMEM236 TMEM45B TTR

Column: main.nxml--Unnamed_4
Genes (34): ADCYAP1 ANXA8 ASB9 ASCL1 BMP5 CAPN13 CHODL CST2 CXCL5 DLK1 ESR1 GPM6A GRIN2A IGF2 IGSF11 INS KRTAP4-7 LAPTM5 LRFN2 LRRTM3 MAFA P2RY1 PCDH7 PLCH2 PLPP4 PTGS2 RGS16 SIX3 SLC27A6 STEAP3 SULF2 TFCP2L1 TGFBR3 UNC5D

Column: main.nxml--Factor
Genes (16): ATF2 CTCF CUX1 E2F6 GATA3 HAND1 IRF4 ISL1 LHX2 MAFB MAFK MEF2C RFX4 RFX5 SMAD2 STAT1

Column: main.nxml--Associated_genes
Genes (8): ADCY5 BACH2 HNF1A KCNJ11 KCNQ1 MC4R SLC30A8 TCF7L2
